Paper: PMC10103902
Source: Rummagene, which extracts columns of genes from supplementary tables. Genes are given as human symbols even where the study used another organism, and not in the table's order.

Column: fimmu-14-1100151.nxml--Cytokines
Caption: APL survivors (P< 0.05), except for IL-2, IL-4, IFN-γ, and TNF-α (P> 0.05) ( **Table 5**)  Effects of cytokine levels on early death (ED) and differentiation syndrome (DS) in newly diagnosed APL patients (pg/ml, M[IQR])No (n=102)IL-1βIL-2IL-4IL-5IL-6IL-8IL-10IL-12p70IL-17AIL-17FIL-22IFN-γTNF-αTNF-β
Genes (8): IL2, IL6, IL22, IL17F, IL5, IL10, IL17A, IL4
